Gene lists read by software from the paper's tables and supplementary files (Rummagene). Names were converted to human gene symbols, whatever the organism studied; row order is not kept.

Genes (7): ABCA3 ENTREP1 INPPL1 LILRB3 RAB6A SIDT2 STX1A
Column: genes-15-00128.nxml-Table_2-Unnamed_0

Paper: PMC10815126
